Paper: PMC6593815
Source: Rummagene, which extracts columns of genes from supplementary tables. Genes are given as human symbols even where the study used another organism, and not in the table's order.

Column: PROS-79-840-s002.docx-3-1_25D_EtOH_6
Caption: Supporting information  Click here for additional data file
Genes (22): AARS1, AARS2, ADAT2, AGO3, ANG, CDKAL1, DGCR8, ELAC1, EXOSC6, EXOSC8, INTS1, INTS4, PARN, PARS2, POLR2C, POLR2J, POLR2J3, POLR3A, POLR3C, RARS1, TDRKH, THADA
